Paper: PMC8416980
Source: Rummagene, which extracts columns of genes from supplementary tables. Genes are given as human symbols even where the study used another organism, and not in the table's order.

Column: fphys-12-693099.nxml--Protein
Caption: the gene-knockout phenotypes of Nppa, Nppb, Nppc, Npr1, Npr2, and Npr3 are provided in **Table 1**  Tissue distribution of natriuretic peptides (ANP, BNP, and CNP) along with their cognate receptors (NPRA, NPRB, and NPRC) and gene-knockout phenotypes in miceANPBNPCNPNPRANPRBNPRC
Genes (6): NPPB CNP NPPA NPR1 NPR2 NPR3
